Paper: PMC12379503
Gene lists read by software from the paper's tables and supplementary files (Rummagene). Names were converted to human gene symbols, whatever the organism studied; row order is not kept.

Column: 12960_2025_1014_MOESM3_ESM.pdf-4-Unnamed_0
Genes (5): C7 C6 C4A C5 C3
